Paper: PMC9046571
Gene lists read by software from the paper's tables and supplementary files (Rummagene). Names were converted to human gene symbols, whatever the organism studied; row order is not kept.

Column: Table_2.docx-0-Gene
Caption: PIK3CA, CDH1, GATA3, and MAP3K1 mutations and a lower proportion of TP53 mutations ( **Supplementary Figure 2G**)  Click here for additional data file
Genes (28): ZEB1, BRAF, ESR1, MET, ERCC2, PIK3CA, BRCA1, KRAS, ETV6, ERBB2, MAP2K1, CDK4, ATP9A, FGFR3, FGFR2, FGFR1, NF1, PTEN, BRCA2, CDKN2A, MDM2, SPACA6, CDK12, RALYL, NTRK3, KIF5B, TSC2, PDGFRA

Column: Table_2.docx-0-Annotation
Caption: PIK3CA, CDH1, GATA3, and MAP3K1 mutations and a lower proportion of TP53 mutations ( **Supplementary Figure 2G**)  Click here for additional data file
Genes (16): RBM47, TSC2, NRCAM, N4BP2L2, BRCA1, ERCC2, KCNH5, SYNE1, CDK12, NTRK3, TP53, EVC, BORCS5, ASH2L, RET, NF1

Column: Table_1.docx-0-ABCB1
Caption: The gene list of sequencing panel  Click here for additional data file
Genes (77): NSD1, EPHA2, PARP1, EZH2, ERG, NF1, RET, APC, KEL, PRPF38B, IRF2, TNK2, PIK3CG, CARD11, GID4, NOTCH3, SERPINB3, CDKN2B, PTPRT, CCND3, RNASEL, MYOD1, DCTN1, CDK12, NUP88, BRD4, CD36, PRDM1, MUTYH, MAP2K2, JUN, FGR, FGF5, HDAC1, SOCS1, RUNX1T1, FAT3, RB1, MCL1, SRGAP1, IGF1R, YWHAE, CTNNB1, TIPARP, TET1, SMAD4, PML, BIRC5, LCK, PHF6, RAD51D, FANCF, FGF14, DLC1, FOS, AXIN2, ERBB2, ECT2, PBX1, LYN, ARHGAP4, CRLF2, MGMT, MSH2, STAT6, ARID2, GABRA6, CLDN18, SKP2, HRAS, TARBP2, ADGRA2, WNK1, BCL2L11, TSC1, UGT1A1, GREM1

Column: Table_1.docx-0-ABL1
Caption: The gene list of sequencing panel  Click here for additional data file
Genes (76): CNOT2, HSD3B1, ERRFI1, BCL2L2, FANCG, MITF, LZTR1, KAT6A, NOTCH4, TOP1, CCNE1, RNF43, FAT4, HDAC2, KLF5, BRIP1, GALNT12, ASXL1, CSF1R, IGF2, APEX1, DDR1, GLI1, NUP93, WRN, SOX2, CUL3, SMARCA2, MDM2, MYB, TMEM127, PREX2, PRSS1, PHOX2B, CASP8, RAD52, MSH3, IRF4, BLK, GRIN2A, LIMK1, QKI, EED, ZBTB2, ARHGAP6, TBX3, FGF18, RXRA, CD70, NSD2, EPHA3, SLC1A2, TET2, USP6, PIK3R1, PMS2, REV3L, RBBP8, AXL, CDK2, DNMT3A, SERPINB4, NF2, STK11, SRMS, MAP2K4, PARP2, TSC2, EZR, FH, NAB2, AFF3, FGF6, FOXA1, ERBB3, CEBPA

Column: Table_1.docx-0-ABL2
Caption: The gene list of sequencing panel  Click here for additional data file
Genes (77): ATM, STK24, NFE2L2, AKT1, CD74, FGF19, EPHA5, SMARCA4, SRSF2, FLCN, PIK3R2, GLI2, APOBEC3B, KLHL6, B2M, HSP90AA1, COL1A1, LMO1, CBFB, PRSS8, SDC4, TCF3, CD1A, CDK4, RAD54B, MAP3K1, NUTM1, TET3, FGF7, PRKACA, MYBL1, CUL4A, FANCI, SLC34A2, SOX9, HDAC6, BLM, BCL6, POLB, TSHR, FOXL2, PARP3, TOP2A, CFTR, RBM10, ROCK2, MACC1, GRM3, NBN, BTG1, NSD3, MKNK1, WT1, EGF, ARHGDIA, SETBP1, ESR1, PIK3C2B, KDM5A, FBXO31, CSF3R, ERBB4, GATA1, DNMT3B, IRS2, VEGFA, DDR2, PDCD1, FAM135B, RGS7, MDM4, TMPRSS2, NPAT, RAC1, IKBKB, MSH6, ZFHX3

Column: Table_1.docx-0-ABRAXAS1
Caption: The gene list of sequencing panel  Click here for additional data file
Genes (77): GLI3, SLC6A2, KDM5B, TENT5C, ZNF217, DEF6, MYC, MST1R, SDHA, ERCC1, PRKACB, FLI1, MLH1, EGFR, CDK6, HTATIP2, PIK3C2G, CBL, BTG2, PARP4, CD1B, DOT1L, MAP3K13, HDAC9, AQP3, FBXW7, NFIB, PIM1, FANCL, SS18, ARHGEF10, FGF9, BCL7A, CD79A, RAD54L, RECQL, EPHA6, NCOA2, NPM1, NT5C2, RHBDF2, VGLL3, SMARCD1, ETV1, CRBN, MAF, SPEN, ROS1, ATR, SUFU, POLD1, OBSCN, FOXO1, TSPAN1, KMT2A, MECOM, ITK, LRIG1, FGF2, XPO1, AKT2, BMPR1A, RAD21, PTCH1, TNFAIP3, TP53, TCF7L2, CSK, PDCD1LG2, CXCR4, IKBKE, BAP1, TFE3, GSK3B, GATA2, SETD2, CHD2

Column: Table_1.docx-0-ACVR1
Caption: The gene list of sequencing panel  Click here for additional data file
Genes (77): BMX, NFKBIA, LRP1, CYLD, AR, CCN6, DEK, SDHAF2, RECQL4, ID3, KMT2C, H2AX, MLLT3, DPYD, MTAP, SUZ12, CREB3L1, CD1C, RAD50, RAF1, GATA3, BTK, EPHA7, VHL, NTHL1, JAK1, ERCC2, MED12, KDM5C, HGF, GNA11, FRS2, ARHGEF25, PAX3, SLIT2, FGFR1, POLE, TSPAN31, SF3B1, FEV, NR4A3, ZNF703, TFEB, AKT3, RPTOR, PRKAR1A, FANCA, BCOR, TNFRSF14, ETV4, TEK, PDGFB, FANCM, CDK8, PTEN, SPINK1, XRCC2, SMARCE1, CSNK1A1, IKZF1, PKD2, TP63, PIK3C3, FLT1, BARD1, MAP4K5, ATRX, EMSY, CHD4, FGF21, MAGI2, CD79B, SSX1, MYCL, P2RY8, RHEB, NCOR1

Column: Table_1.docx-0-ACVR1B
Caption: The gene list of sequencing panel  Click here for additional data file
Genes (75): MR1, H3-3B, XRCC3, DYNC1H1, WEE1, CDC42, STAG2, SGK1, SYK, GNA13, KDM6A, DGCR8, FANCC, PRKCI, POT1, NTRK1, CREB3L2, KMT2D, AURKA, MEF2B, MYCN, BCORL1, IDH1, PIK3CA, EPHA8, CYP17A1, JAK2, RAD51, TENT5C, FUBP1, CCNB3, PDGFRA, ETV5, TGFBR1, HMGA1, PAK1, FGF1, CHEK1, RHOA, SLX4, ERCC3, TYK2, PAX5, NKX2-1, TNFRSF19, SMO, ALK, EP300, BUB1, PKN1, SPOP, ARAF, BRAF, ZNF750, NECTIN4, IL7R, RANBP2, GATA4, FGF23, FARP1, PTK2, CDKN1A, ARHGEF3, CTCF, SDHB, MAPK1, MTG1, TPMT, FLT3, REL, CD1D, RSPO2, NRAS, FGFR2, LRP1B

Column: Table_1.docx-0-ACVR2A
Caption: The gene list of sequencing panel  Click here for additional data file
Genes (76): AURKB, BCR, PAX7, MAML2, SDHC, ZNRF3, HMGA2, TNFSF11, INHBA, MEN1, PLA2G1B, ARID1A, BCL2, DICER1, PTK6, MTOR, MAX, FGF10, EPAS1, CCND1, JAK3, MYD88, DYNLL1, PAK3, PPARG, KDR, FLT4, CDC73, FANCD2, FAS, TACSTD2, FUS, AMER1, PIK3CB, STAT3, CDKN1B, CTNNA1, SMAD2, GATA6, ETV6, SHQ1, NTRK2, TYRO3, PDGFRB, RSPO3, TRAF7, WEE2, IDH2, CYP2D6, LRP2, FGFR3, SPTA1, ERCC4, CD1E, NRG1, CHEK2, TGFBR2, ARAP3, RAD51B, EPHB1, SNCAIP, NEK11, YAP1, PRKDC, RICTOR, BRCA1, MRE11, H3C2, GNAQ, FGF3, NOTCH1, CALR, CREBBP, RELA, KNSTRN, RARA

Column: Table_1.docx-0-ADAM29
Caption: The gene list of sequencing panel  Click here for additional data file
Genes (77): MAP2K1, E2F3, CCND2, RAD51C, MS4A1, PALB2, TERT, FANCE, PRKN, ANTXR2, CDH1, FGF4, FGFR4, CIC, SIK1, CD274, DIS3, MUC16, PTPN11, YES1, INPP4B, BCL2L1, RUNX1, CRKL, SRC, NTRK3, BIRC3, TAF1, RELB, CAMTA1, TNFSF13B, ARFRP1, MCF2L, LTK, GNAS, FAT1, EWSR1, MET, PIK3CD, KEAP1, AXIN1, NRG3, HCK, NOTCH2, FNDC3B, BRCA2, GEN1, U2AF1, PPP2R1A, DAXX, FGF12, PDK1, RIT1, ARID1B, PBRM1, MYH11, EPHB4, FYN, SND1, STAT4, ERCC5, HNF1A, KRAS, NET1, RASA1, PLCG2, CTNNA2, IDO1, TIE1, JAZF1, SMAD3, CCN6, TRIO, EPCAM, ZRSR2, CDKN2A, SDHD
